Paper: PMC5668350
Source: Rummagene, which extracts columns of genes from supplementary tables. Genes are given as human symbols even where the study used another organism, and not in the table's order.

Column: 10549_2017_Article_4441.nxml--Unnamed_0
Caption: to cancer-10 years (SATTC10) model [6] and twenty-six genes selected for biological relevance (Table **2**)  Genes in NanoString probesetAK5ATP6V0BCCDC64EXOC6GEMIN2GSTA1HILPDAITPRIPL1KCNH3KCTD21LARP6LRRC4BMAN2B2MIR626MTHFD2MUC15NAPGNDRG3NPFFNPNTPELI2PSMB1PTCHD1RGS12RNPS1RRP15SLC16A4SORBS2TCEA3TGIF1TPCN2TTTY17AUFL1ZNF540ZNF546
Genes (33): ATP6V0B, HILPDA, PSMB1, KCNH3, TCEA3, SLC16A4, NPNT, ITPRIPL1, ZNF540, LARP6, AK5, PELI2, SORBS2, MTHFD2, GEMIN2, MUC15, MAN2B2, TPCN2, ZNF546, BICDL1, RRP15, PTCHD1, TGIF1, EXOC6, NAPG, NPFF, NDRG3, KCTD21, RNPS1, GSTA1, UFL1, RGS12, LRRC4B
